Paper: PMC9982702
Gene lists read by software from the paper's tables and supplementary files (Rummagene). Names were converted to human gene symbols, whatever the organism studied; row order is not kept.

Column: pbad001_supplemental_file.docx-1-Gene_symbol
Caption: Omnibus (GEO) database. The basic clinical characteristics of the included patients are described in **Table S1**  Click here for additional data file
Genes (54): ZEB1 PGD FANCD2 GPX4 ALOX12 CBS ACSL4 SLC7A11 NCOA4 CISD1 ALOX5 SQLE PTGS2 DPP4 ALOX15 ACO1 FTH1 ACSL3 SLC1A5 GSS SAT1 LPCAT3 HMGCR TFRC NFS1 NFE2L2 TP53 CHAC1 STEAP3 CD44 MT1G AKR1C3 CS KEAP1 GCLM CARS1 GCLC FADS2 ACACA G6PD AKR1C1 HMOX1 RPL8 GOT1 GLS2 AKR1C2 HSPB1 HSBP1 ABCC1 IREB2 FDFT1 NOX1 PHKG2 PEBP1
